Paper: PMC12721125 (part 134 of 164)
Source: Rummagene, which extracts columns of genes from supplementary tables. Genes are given as human symbols even where the study used another organism, and not in the table's order.

Column: peerj-13-20467-s006.xlsx-c5_go_v2023_2_Hs_symbols-Unnamed_756
Genes (208): ZFP37, TUBA8, NKX2-6, SETD2, RTKN2, TRIM15, STC1, SPAM1, SEMA4D, NUCB2, MT-ATP6, SEPTIN2, IL23A, KIRREL1, KCNIP3, PRMT8, MRPL58, VRK2, GGT6, RAB39A, SIN3A, CRIPTO, SLC10A5, IRAK3, NR2F6, UBXN2A, PNPT1, PAWR, TNS2, ING5, MYBL1, NSUN4, TESK1, ZC3H12A, KMT5C, NDP, TAF13, GSK3A, PENK, UNC5C, MAP7D2, UBE2L6, SLAMF1, POLR2L, NELL1, SMARCA2, NPLOC4, MAN1A1, NTF3, KRTAP9-9, MCTP1, THBS3, ITGA5, SFTPA1, PM20D1, HSP90AB1, ITPR1, JAK3, IGF2R, NCF1, SLC12A5, TOMM40L, PLCD3, MAP3K5, TTBK1, TOMM70, IL22RA1, TNF, TIAM1, PIP4K2A, PLA2G3, OXTR, PARK7, S100A8, SDHAF2, SEMA4F, RAP1B, PACRG, SEMA5A, MYOCD, TERT, MOB3A, METTL3, WAPL, PIAS4, RBM4, IL33, LIN28A, SLC67A2, TDG, RC3H2, NEUROG1, PLS1, TAF4B, KLF5, MAPKAPK3, SMARCA4, MTCH1, THRA, S100A4, SKP2, RARG, P2RY12, NELFCD, LARGE1, LTK, NUDT18, RYR2, PTPRA, INSR, RPSA, LIPT1, RCHY1, NKD2, SLAMF8, SIK3, PIK3R4, MEF2D, SCRIB, SLC9A4, PLB1, LILRB1, MYH7, MAN1A2, TNXB, PLD6, NUP98, SPIB, P2RX3, TNFSF15, WNT9B, RPL10L, OR2T35, TGFBR1, UPF3A, SYT2, SETD7, HOXB8, LONP1, PPP1R14C, SF3B3, PLA2G2A, RAB3GAP1, PDX1, SYNPO, RHAG, TSPOAP1, PDGFD, SLC38A5, SPATA31A3, SOX6, SOX4, MYO1E, ZMYND8, PPARGC1B, JMY, KIF5C, PLAA, NOS3, HRG, NPY, ULBP1, ZFYVE27, SHPK, MAPK8IP1, MAP2K2, SEMA4B, SLC1A1, RNF103, THOC5, MAPK3, IGFBP1, SIK1, VHL, NPSR1, OR14C36, CDC50A, SLC30A8, RNF169, PINK1, SMC5, URI1, SRGN, RPS2, PTPN22, SPHK1, IL7, KRT7, STK11, TRUB1, SELENOO, SLC6A3, SNX12, RASGEF1A, SNX4, IRF5, SLC7A5, IL17C, JCAD, INHA, TTC28, MGP, TRPM8, MTPN, SLC46A3, PLAAT5, SFRP1, RFLNA

Column: peerj-13-20467-s006.xlsx-c5_go_v2023_2_Hs_symbols-Unnamed_757
Genes (204): PARP1, MAN1B1, IRF7, MAPK7, MTCP1, PLCG1, P2RX4, MAP7D3, NSF, SEMA5B, NTF4, KIRREL2, PER1, TNFSF18, LOXL3, TEX9, SEMA4G, SPATA31A5, GGT7, PRPH2, POFUT2, KY, IL23A, SPARC, OR14I1, TRPV1, NQO1, MARCHF2, SMCHD1, JUN, SEMA4C, NUDT1, NEUROG2, RAP2B, RHBG, RC3H1, TIAM2, INHA, RBM15, PTPRD, TTBK2, TPM1, MARCHF1, P2RY1, SEPHS1, PLB1, TMEM45B, INHBA, UBE2M, SH2B2, S100A1, MAP1A, TOMM5, SFN, MCTP2, HSP90B1, NWD1, PPP2CA, TUBB2B, RCC1L, NUFIP1, MUL1, HSD3B7, SIRT1, PLA2G2D, ZC3H12B, PEG3, RAB3GAP2, PLEK, LATS1, MINAR1, TENM2, ULBP2, SLC39A10, TRAF3IP3, MAP3K9, N4BP1, IGFBP1, RNF212, POLR2M, PM20D2, IRAK4, RPSA2, KRT1, OR2T4, SRP14, TAF1B, SLC11A1, USP26, UBXN2B, SOD1, SNX3, PLXNA1, SENP6, ITGA8, WDR62, RXFP2, PPP1R14D, PIM2, KRT71, NLGN1, SYT11, SLC10A6, KCNJ6, IL34, PITX1, TNFAIP1, SLC1A2, SFTPA2, VRK3, SPHK2, SF3B4, MT-ATP8, KALRN, TRIM21, MYO1F, KLF7, IWS1, TRUB2, MOB3B, GSK3B, PDPK1, RASGRF1, NCK1, SLC5A5, TPCN1, MEIS1, XRCC1, UNC5D, LYN, SLC32A1, SLC12A6, ZFYVE9, MRPL9, SEPTIN4, SYT3, RFLNB, NUDT19, RAB39B, MYH9, S100A9, THRAP3, MAPK1, TTN, TAF5, USP17L2, NKX3-1, NR3C1, IL18, STRADA, NEMF, NELFE, NR2E1, RGS2, LMF1, STC2, SEMA3A, ZFPL1, IL7R, SLIT2, CRIPTO3, SLC9A5, SOX8, THSD4, TICRR, ZNF365, SLAMF6, SPIC, P2RY6, NOX4, SLF1, INSRR, PLCB1, JUP, SETDB1, RPL11, PLA2G4A, SDC4, SIGIRR, S100A5, MICU1, PIRT, SMARCC1, VPS13A, PAFAH1B1, MFRP, SLC10A1, IL23R, TESK2, PTPN23, IGFBP2, PLBD1, PIP4K2B, SMARCA5, ROBO1, HOXB9, NDRG4, MYBL2, PCSK6, RPS23, TUBAL3, KIFAP3, SLC6A4, LIN28B

Column: peerj-13-20467-s006.xlsx-c5_go_v2023_2_Hs_symbols-Unnamed_758
Genes (204): MICU2, SPATA31A6, USP33, RGS14, POM121, SLC9A1, PLCD4, SEMA3B, TJP1, SLIT3, L3MBTL1, SNAI1, ROBO2, ZC3H12C, MFSD2A, SLC10A7, PNKD, NTRK1, SEMA4D, MYC, NUFIP2, PIP4K2C, IL23R, NEU2, HOXC10, NTSR1, SEPHS2, MOB3C, LARP1, SEPTIN6, IRF8, PPP1R15B, TYROBP, GGTA1, MAN1C1, SPZ1, MT-CO1, SETDB2, SDCBP, NUCLEOLIN, RBM20, RAP2C, WBP2NL, PRPS1, HSP90AA1, MTOR, SLC39A11, SLC38A2, UGCG, SPINK7, SPATA1, RNF212B, S100A7, PKIA, SFRP1, PTPN6, SYT4, SH2B3, SLC15A2, TFIP11, NDST1, RPS24, MARCHF3, TAF1C, PDE10A, PLEK2, RCHY1, TRAK1, JAGN1, NPM1, PFKFB1, NR3C2, KANK1, TGIF2, NKX3-2, MAP1LC3C, TLR2, ILDR1, IRS1, PPP2R3C, PTPRE, NAV3, LCAT, IGFBP5, KIFBP, HSPA1A, TMEM59, LONP2, XRN2, UBE2N, IL36A, ZFPM2, KCNS3, RASGRP1, SKA1, PITPNM1, GSPT1, SLF2, PDYN, LPAR1, SPI1, KARS1, TSEN15, PLBD2, KLHL1, NUDT9, UBASH3B, PLBD1, SEMA5A, TUBB, KRT72, USP47, MEIS2, TRAF6, ULBP3, THRB, ITGAV, TNIK, RC3H2, MYL2, RPUSD3, S1PR4, TPCN2, STUB1, TIGAR, SIRT2, SLAMF8, TUBA4A, RAB3A, TOMM6, STEAP2, IRF3, MAPK10, TET1, PIM3, TRIM22, RAB7A, POLR3A, SEPTIN7, INHBA, JUNB, ZMIZ1, NEUROG3, TEAD2, MAPK8, PADI2, TRPV2, IL1A, SLC10A2, MACF1, RHCE, LITAF, SMARCB1, SIGLEC1, PLA2G5, TINAGL1, P2RX7, SEMA6A, S100A6, PLD6, MAP4K4, MDGA1, NLGN2, SRP19, MYO1G, SORBS1, MYCBP2, PLXNA2, ZNF703, KIT, PLA2G3, SNX33, SFTPB, MRPS10, WEE1, NR1D1, MAP9, PAX2, SOX9, P2RY10, LIPC, NR2F2, MARCHF2, SLC12A7, PAK1, IGFBP2, TAF5L, SLC9A6, OR2T5, NUDT3, OR14J1, OAS1, IL33, SCG2, WDR54, PER1, USP42, SNRNP200, INS, SF3B5, RIDA, SLC1A3, SLC6A1, RPL23A

Column: peerj-13-20467-s006.xlsx-c5_go_v2023_2_Hs_symbols-Unnamed_759
Genes (203): PLA2G5, RAB3B, IRGM, MECP2, TLN1, TAF6, KLHL41, TLR3, TSEN2, SLC39A12, NAXE, PALLD, PDE1A, TPP2, MYH10, TRIM25, OR14K1, NR4A1, SMARCC1, KDELR1, PPP3CA, SDCCAG8, MYL9, SKAP1, MAPK8IP1, SH3GLB1, RAB8A, SIGLEC10, PNPLA3, RMND1, RGS2, NDUFV2, IL36B, ISY1, POM121C, SLC11A1, OR2T6, RPS25, OAS2, RASGRP4, TFAP2A, TAF1L, SCRT2, RNF8, SEMA5B, UBQLN1, SLC6A3, IGFBP7, SEMA6B, MTPN, PTPRF, ILDR2, POLR3B, KASH5, ZNF804A, MRPS11, USP9X, MARCO, OCA2, NLGN3, IL1B, UMOD, NR3C1, SEPTIN8, SREBF1, PLAT, TRIOBP, RARRES2, MAP1A, IL4, ITGB1, ZC3H12D, SHARPIN, SPAST, HOXC11, LCMT1, PER2, SEMA3C, KATNA1, INSL3, SLC11A2, SLC1A4, LARP1B, PLEKHM1, MEIS3, TNIP1, SEMA4F, LACC1, NKX6-1, PLCE1, WDPCP, SLC38A3, RBP4, WNK1, P2RY11, PAX2, NEU4, TIMELESS, HSPA5, RHCG, KITLG, SLC12A8, SLC15A3, SLC10A4, PTPRC, TGS1, NR1H2, PKIG, SGK1, SPATA31A7, SKA2, MAPK1, SMAD7, PLK4, PENK, STK11, USP50, TOMM7, MAPK7, UBE3A, KIRREL3, LIPE, S100A7, PHEX, PLXNA3, PIN1, SLC9A6, MICU3, RPUSD4, RPL24, YWHAE, NUP62, NCOA1, PPP1R9B, IGFBP5, HSPA1B, SPN, SORL1, SASH1, WNK2, PAX3, ZFR, SLC9A7, UBE2NL, TMEM63A, LMO1, SEPTIN7, ROGDI, GSPT2, ZMIZ2, SF3B1, MACROH2A1, NFAT5, PAK1, NFATC2, TUBB1, MYO1H, SNX5, SUGT1, NPPA, NTRK2, PISD, PRPS1L1, MRE11, UNC13D, MYH14, MT-CO2, SYT5, KRT73, SPINK1, RECK, GGTLC1, SRP54, SNRPA1, MARCHF4, PJVK, JAK2, IL24, LPCAT3, SF3B6, TLE6, PLBD2, NUP107, TEK, PLCB1, TWF2, INIP, SP7, MFSD8, TRPV4, TRAP1, SPATA16, NUDT4, LPA, KAT5, SLPI, SFTPC, RELA, MAPK12, MAPK14, TNNC1, S1PR1, TIPARP

Column: peerj-13-20467-s006.xlsx-c5_go_v2023_2_Hs_symbols-Unnamed_760
Genes (205): SMARCA5, PEX12, SOX11, RPL38, LCP1, TLL1, MEF2C, MACROH2A2, POLR3C, SLC1A5, PHIP, HSPA5, SPAG9, PDE2A, LPXN, PINX1, IRS2, SLC12A9, SMARCC2, PLA2G7, TSC22D3, RCBTB2, SKA3, THAP1, SREBF2, PQBP1, KDR, PNPLA8, ZNF423, TSEN34, ITCH, PARP4, PER3, OAS3, SPESP1, SENP1, TRPV4, TIPIN, TLN2, MYL7, IL10, MUL1, HOXC13, NEB, PLK4, PAX3, PLEKHG1, NKX6-2, RPA1, TLX1, SEMA4G, MAPK8, NCKAP1L, SMAD2, SEMA6A, SLC6A4, ZFR2, KLHL31, UST, SYT6, SLIT1, PPP2CA, RACK1, SLC10A5, UBXN1, SFTPD, RELA, PIWIL2, UBE2O, TLR4, AFG2A, SIRPA, IL25, MYO5A, MYH9, KATNAL1, SRP68, KRT74, MGARP, NLGN4X, SPON2, YWHAH, SNX9, SGK2, RPS27, JPH1, IL6, RNF139, NPR3, ITGB1BP1, SLC44A4, TAF6L, USP9Y, RHD, PLCB2, IMMT, PLXNA4, GSR, ITPR1, KDELR2, MAPK14, TNK2, SLA2, MLXIPL, MRPS12, POMGNT2, ROR1, NFE2L2, MKKS, MARCHF5, OR14L1, WDR11, LAG3, KIT, TPT1, SOD1, WNK4, HSPB1, SERPINA10, KAT2A, RRBP1, NFATC3, TMEM74, TOMM70, IL36G, NUDT4B, SPATA31C1, SH3TC2, SPP1, NR1H3, PTPRG, TAC1, NFATC1, TRIAP1, MRNIP, LARP4, TERT, TRIM3, UNG, SLC11A2, RASSF2, MAPKAPK5, PLOD3, NUP133, UBQLN1, STK39, RBPJ, PRPS2, LIPG, OR2T7, SFRP1, LMO2, UQCC3, SHFL, SCARB1, PAX5, WNT10B, IGFBP7, S100A7A, KLK6, UCN, SLC39A14, SUPT20H, USP6NL, MBL2, RHAG, TUBB2A, OPRD1, SALL1, RAB3C, NTRK3, TMEM67, MYLK3, TFAP2B, PARD6B, NCOA2, NUP98, PLCB1, REN, TNNT1, SLC22A11, INO80, IL1RAP, PTPRD, PKD1, SFPQ, SEPTIN9, TAF2, MEN1, NR4A1, MAP2K5, INSM1, MT-CO3, SCX, MINK1, SLC9A8, P2RY12, ZRANB3, SEMA3D, LPCAT1, SEMA6C, GGTLC2, PLAGL1, SLC15A4, NR4A2

Column: peerj-13-20467-s006.xlsx-c5_go_v2023_2_Hs_symbols-Unnamed_761
Genes (205): OCLN, SUPT20HL1, LIX1, TRA2B, PLCB3, OR1A1, TSHR, UCHL1, SEMA5A, ITGB3, KATNAL2, HSPA9, LAMP1, ISG15, TSC1, ZNF451, KNDC1, METTL5, TMUB1, USP44, IL1RAPL1, SLC13A1, TMEM79, GGTLC3, MYO5B, PTPRF, VAV1, NTSR1, PON1, THAP7, SFSWAP, RGS2, SMC5, PTPRJ, SLC4A5, PLCG2, PDE4A, MARCHF6, PLCB1, UBE2Q1, SGCA, RHBG, RSL24D1, SRF, SYT7, PLK5, SGK3, TSEN54, TAF3, RETN, MST1, INSR, SHMT1, NCOA3, WDR19, SPINK2, TP53, AFG2B, WNT16, MAPK8IP1, SLC7A11, VASP, TACR1, NLGN4Y, NFATC2, SPTBN1, PPP2R1A, RBPMS2, PLXNB1, RAD23A, IL12A, MRPS14, RPA2, MAP3K5, SPDEF, PLAT, SPATA31C2, PRAM1, NR4A3, SRCIN1, WRAP73, NFATC4, MYO16, MYMK, SRP72, GSS, SOCS4, POMK, OR2T8, JPH2, SMAD6, RFFL, MBTPS1, UFL1, ITFG2, MEOX1, KIF14, STRN3, TLX2, JADE1, CNOT12, LETM1, UNC119, ROR2, NRARP, LARP4B, PARVA, SEMA3E, PLPP3, TFAP2B, NDFIP1, MIB1, PATZ1, LPCAT2, ZFTRAF1, TIPRL, SLC39A4, OPRK1, SLC9A9, SEMA6B, TLR9, SLC12A1, MAD2L2, PF4, RAB3D, ILF3, SMARCD1, PIWIL2, TRIM31, SALL4, SHH, TUBB2B, S100A8, PAX6, MAPK8IP3, TAF7, KRT75, YWHAQ, RB1CC1, SERBP1, SLC10A6, MAPK15, TFAP2C, NVL, SEMA6D, MAPRE2, NUP153, INO80B, NKX6-3, RNF14, KLF15, HOXC4, PJVK, SLC25A38, UTP14C, NUDT7, SOX4, SLC24A1, SLIT2, PID1, KLK8, USE1, MMP12, RMDN3, RPL5, MIP, INAVA, SIRT2, SCRIB, PRTFDC1, CDC50A, POLR3D, LRFN5, KAT2B, IL27, KDELR3, LMO3, MYO10, SOHLH1, NR1H4, SFRP2, MUSK, RPS27A, NEBL, PGBD1, MAPK3, SERPINA5, IHH, HTR2B, PLEKHG2, P2RY13, MT-CYB, NR1H2, PKD1L1, TNNT2, SELENOS, SLAMF1, NGLY1, SLC22A5, TLL2, TRIM14, SLAIN1, IL36RN, MKRN2, PLCB2

Column: peerj-13-20467-s006.xlsx-c5_go_v2023_2_Hs_symbols-Unnamed_762
Genes (203): ZFYVE1, SRC, RMI1, SOHLH2, ITM2C, PPP2R5A, P2RY14, MAPKAPK2, ZDHHC16, NFATC3, SOCS5, KNDC1, SPATA31D1, SREBF1, NRCAM, TMEM9, TUBB3, TAF7L, PGBD2, SPACA3, SMARCD2, RNF25, ISL1, KRAS, PAX6, WNT5A, LPCAT3, SLC39A5, VAV2, PON3, LIX1L, UNC13A, PLCB3, SGMS1, KIF26B, SELE, RPS28, LMO4, INHA, TLX2, MYO19, IL10, ODAM, TACR3, SEMA7A, MUSTN1, PLPPR5, SUPT20HL2, PKD1L2, MFF, MAPT, MST1R, SPG7, PLXNB2, MRPS15, MEOX2, SGF29, RORA, LGALS3, SMC6, TNC, TNNT3, PARVB, SMARCA4, PLCD1, MAPK12, SLC26A6, TOLLIP, SEMA3F, TNKS, POLR3E, MAF, NFE2L3, HSPB1, RGN, LAPTM5, POMT1, SYT8, SH3GL1, RIDA, PF4V1, PTPRG, IL37, INO80C, SHISA6, TGFA, TMEFF2, RAB43, STXBP3, PTPRK, SETX, TRMT10B, PIK3C2A, PRKCA, SEMA5B, PCARE, RWDD1, GTPBP1, RAD23B, PLPP4, OR1A2, IL27RA, S100A9, SLAMF6, SARS1, SLAIN2, NR1H3, OR2V1, KRT76, GHR, PKD1, MARCHF8, MMP2, JADE2, WDR35, NME1, KDR, HOXC5, TAF4, HTR6, NHLRC1, PLK1, ZNF703, SHMT2, VCX, USO1, MYO15A, RDH10, UFL1, MICALL1, SLC13A2, IL1RN, SLC4A8, SLC25A40, RBCK1, SLIT3, SLC26A9, MT-ND1, SLC8A1, RPA3, PLAU, LRIG2, KAT5, NEK8, MAPRE3, PLEKHG3, HACL2, VAX1, OPRM1, TSKU, TRIM38, NLE1, TPR, SEMA6C, RHOA, UGT1A10, RHCG, SLAMF1, PDE4B, PAX8, PLCL2, LCP1, UBE2Q2, RPL6, NR5A1, TRDN, MLH1, KCNAB1, THOC1, MYMX, ITGA1, MAPK8IP2, SPEN, PSAP, TSPAN32, SGSM3, SEMA3E, KLF4, IQGAP1, VAMP2, NDRG2, TLX3, MYO5C, MAPK8, SLC9B1, SERPINF2, NUP155, TLK1, TSSC4, NCOA4, MCFD2, SPINK5, SRP9, IL12B, SRY, SLC10A7, TFCP2L1, NRROS, JPH3, NUDT8, NUAK1, XPC, SLC12A2

Column: peerj-13-20467-s006.xlsx-c5_go_v2023_2_Hs_symbols-Unnamed_763
Genes (204): ST18, PCDH15, NUDT9, MICALL2, STXBP4, SYT9, NEUROG1, SRGN, GHRL, MIXL1, TNKS2, PLXNA1, NR5A2, IL2, SEMA3G, TNXB, MESP1, RBX1, UVRAG, MAVS, P2RY2, TMOD1, SLC16A1, SRI, PTPRR, PPP2R5B, MAPK8IP1, NME2, NFATC4, PDE4C, NOD1, SOCS6, LMO7, PSMD7, TRAF3IP2, KCNJ1, TFEC, PKIB, TGFB1, MAPT, ROCK1, LDB3, PLCZ1, MAFB, ITPKB, SLC9A1, MYO6, KEL, KAT6A, SPAG5, TSPO, SHQ1, TLK2, RHOA, PA2G4, MLH3, S100B, TMEM131L, SHISA7, RAB44, INHBA, MCTP1, PLS1, WNT7A, MYOD1, OGT, SLC30A8, SMARCD1, PAWR, MAPKBP1, SLC25A5, TUBB4A, KSR1, NFIB, PGAM5, LIN7A, RMND1, SAMD4A, IQGAP2, ITGA3, SLAMF8, IL31RA, PLCD1, PKD2, VAV3, SMARCD3, SEMA4D, TTC5, LRP1, HOXC6, MAPK9, NHLRC3, TWSG1, OCLN, SHPK, OR1B1, KIFAP3, MAPK8IP3, SOX15, NRG1, SLC11A1, RPS3, TREM2, UBE2QL1, VAMP7, MYO1C, OR2V2, KREMEN1, TRIM41, URI1, SEMA6A, NF1, TAF4B, PLCG1, SLC13A3, RDH13, SH3GL2, SRPRA, RGP1, KLF7, PLK3, NCOA5, UNC13B, MICAL1, ZGLP1, TMEM97, LNPEP, PTPRM, IMPACT, SGMS2, SASH1, TANC1, SEPTIN7, TOP1, PPA2, MRPS16, JADE3, SFMBT1, PIK3CA, GTPBP10, WDR54, SPP2, PRKCB, ZEB1, SLC2A4, TAF8, UGT1A7, SPI1, LAT, KRT77, SGK1, IKBKB, SLC4A9, ORAI1, ZNF8, POLR3F, TOM1L1, RPA4, PDCD10, NRP1, RPGRIP1L, SRCAP, RHOF, PGR, PAX9, VDAC3, PLXNB3, SH3BP1, IL10RA, MT-ND2, HSPB2, SEMA6D, RALB, SLC12A3, MYBBP1A, IL17F, INO80D, PLEKHG4, MARCHF9, HYAL1, TSPAN12, RNASEK, SMURF1, POMT2, IL4, PLAUR, MT3, SETD5, PKD1L3, MZT1, RPLP0, SPATA31D3, SLITRK1, LPCAT4, XRCC3, NUP160, VAX2, NT5C2, JPH4, ISLR2, MMP9, THOC2, SUPT3H, SLC39A6

Column: peerj-13-20467-s006.xlsx-c5_go_v2023_2_Hs_symbols-Unnamed_764
Genes (202): MYO1D, TRIM44, LRP2, MYO7A, SEMA6B, IQGAP3, MNAT1, SYTL2, PSMF1, TYK2, TGIF1, SRPRB, PLXNA2, SPHK2, MESP2, PON1, S100G, TRAK1, SEMA4A, LLGL1, SRP54, PHOX2A, INO80E, RNF139, RC3H1, PTPRT, HOXC8, SIRT7, POLR3G, HYAL2, SLITRK6, PKD2, SLC39A7, RORA, VAV1, OR1C1, MC4R, ODAM, TOGARAM1, PLEK, NFE2, SLC22A14, PLXNC1, SIGIRR, WNT7B, NODAL, PDE4D, SGO1, SHPK, ITPR1, MMP14, SUPT7L, SLC32A1, KIFC3, SSTR5, SAT1, SPINT1, PLCG1, VCP, MAPRE1, SLIT2, PLCG2, PRKCD, IMPDH1, SLC46A2, LPGAT1, SETDB1, RHOG, MAPT, NOD2, SSC5D, TAF9, TMEM9B, MINK1, PKMYT1, TOPORS, SEMA7A, IL5, PABPC1, LDLRAP1, TANC2, RPS3, SMURF2, VIPAS39, PML, SGK2, WHRN, VAMP1, TPM1, MBLAC2, RARRES2, NFIC, NRP1, ZGRF1, JARID2, LAT2, SLC39A8, UNC5C, NRP2, UBE2R2, TTF2, PLEKHG4B, IL17RD, MRPS17, SEMA5A, IST1, IL26, SLC13A4, SOX17, JSRP1, PPARA, TP53, RGS14, NCSTN, PLCE1, MT-ND3, NAA10, SLC12A4, UNC13C, ROCK2, SMO, PIK3CG, IL33, ORAI2, TGFB2, TAF5, TSPO2, SH3GL1, HSPB6, RAB4A, RPS6KA3, NT5C3A, SLC9B2, NKD1, VCL, PGF, THOC3, NFATC1, MEGF10, KSR2, USP17L2, SLC51A, SMARCE1, SIAH3, TUBB4B, GHSR, MYC, INPP5D, SAMD4B, ITGAV, NUPR1, SLC11A1, KLHL1, P2RY4, TMEM109, OLFM1, RPS3A, IKBKE, TRIM32, SPRR2A, NUP188, RELA, SPATA31D4, MKKS, SERPINE1, SORL1, TMOD2, PPP2R5D, PDC, SYAP1, TTC19, L1CAM, KERA, MYOG, STAT1, PTPRR, PDCD6, SH3GL3, LONP2, ZFP36L1, KRT78, PKHD1, SLC11A2, SEMG1, MICOS10-NBL1, RITA1, ZFAND5, KAT7, NR6A1, MTA1, NF1, MAFF, PAXBP1, LMX1A, MAPK9, TMEM176A, KCNJ10, IL12A, ZPR1, OR2W1, PBXIP1, GTPBP2

Column: peerj-13-20467-s006.xlsx-c5_go_v2023_2_Hs_symbols-Unnamed_765
Genes (205): P2RY6, PDE5A, IMPDH2, SOX17, TGFBI, SLIT3, TGIF2, ORAI3, SERPINE2, MYCBP2, SLC12A5, POLR3GL, RAB4B, USP14, IKBKG, NF2, SSB, SRPRA, NKD2, MLH1, STAM, LAMA1, MGA, STAT2, SCG2, MINAR1, TMOD3, TRIM45, IL12B, PRKCE, PSPH, SEMA6C, SERPINF1, S100P, USF1, JUP, PLXND1, HSPD1, RELT, GIMAP7, SIN3A, PLCH2, WRAP73, PON3, SIDT2, KIRREL1, MAPRE2, LAX1, LIMD1, SETDB2, MNS1, TNFAIP3, MERTK, VEGFA, LACRT, PLCG1, UBASH3B, ZIM2, SPATA31E1, OPRD1, PKIA, IL6, SMAD1, SEMG2, HOXC9, NOG, TMEM176B, ORM1, PHOX2B, PRDX3, KLK6, PKD2L1, TMEM161A, TAF9B, TAOK2, SLC15A2, MAFG, IL34, SLPI, MTBP, SOX3, MRPS18A, RPS6KA6, RPL10, ZIC1, SLC34A1, SYNCRIP, TUT1, PPARD, LRP4, PTPRS, RPH3AL, TPM2, POLE3, THOC6, IRF3, PCNT, PLXNA3, SLC13A5, PLCG2, SGO2, LMX1B, GTPBP3, SLC18A2, PLPP6, SRF, PLXNA4, MYOM2, KCND2, NFE2L1, ITGB1, SLC22A16, TAF6, MAPKAP1, RNF14, LMO4, TRIM6, TACR1, ZFP36L2, NOS1AP, VPS13B, JMJD1C, MCC, SGK3, SMYD3, RC3H2, PTPRU, MT-ND4, MMP2, VAV3, RRM1, PDCL, TUFM, SPTAN1, NTN1, TRAK2, RNASE2, TUBB6, TP63, SLC51B, MARK2, SLC12A1, NUP205, PIK3R1, PLEKHG5, KRT79, PAXIP1, STAT1, RPS4X, INPP5K, NFATC2, NRP1, RGS2, KIAA0319L, SEMA4B, ITCH, KCNJ11, SARNP, IL3, RPS14, MAPT, SLC9C1, SIK1, LPIN1, INS, SLBP, NFIL3, OAT, RMDN1, NDEL1, USP33, SLC46A2, SERPINB13, TUB, MBOAT1, TP53, TOP2A, OR1D2, PABPC1L, SLC3A2, ICAM1, SMYD1, MARCHF6, ZYX, NUB1, ITPR3, RASIP1, VAMP2, MYO3A, PLA2G5, PGLYRP1, NAA50, SYTL3, SH3KBP1, NTF3, MKLN1, UBE2S, WWC1, IL1B, SPINK1, SMC1A, PDGFA, SIAH2, OR2W3, MYO7B

Column: peerj-13-20467-s006.xlsx-c5_go_v2023_2_Hs_symbols-Unnamed_766
Genes (200): IRS1, SLC12A6, RRM1, MAG, SMPD1, NFATC4, LAT, USP37, MMP23B, OAS1, ORM2, POU1F1, NOS3, OAZ1, SERPINF1, MIS18A, MMD, SCRIB, SARS1, LPIN1, RNASE3, TUT4, NMNAT1, ZIC2, P2RY8, LBP, MESD, SLC15A3, SLC39A12, STAT3, MARCHF7, SGPL1, MME, SLC15A1, VSIR, SLC4A1, NTRK1, SH3PXD2A, TAF6L, NFATC3, PLXNB2, JAG1, SENP1, NAA60, MBOAT2, PPARG, ID1, TPM3, TP73, SERPINB2, IL1RN, IL6R, MPL, RFLNA, PIAS1, TMEM178A, NOM1, MRPS18B, PLEKHG6, ZKSCAN5, TOLLIP, PIK3R2, MTCP1, SIRPA, SRRT, SLC39A8, TPM4, USP46, PHACTR4, SMYD2, RNF25, SLC9C2, SPATA32, LMOD1, USP44, SOX9, HOXD1, SLC38A1, MYRIP, SOX30, INHA, OSR1, NFE2L2, SPX, KRT8, RB1CC1, NRP2, SLC6A1, RMDN2, SEMA6D, PDE4B, PDE4A, SLC43A1, RPS5, VCAM1, POLR3H, PABPC1L2A, SSR3, MT-ND4L, SIGLEC1, TANK, IL12RB2, NFIX, MASTL, VIL1, TRPA1, SLC12A2, KANSL1, ITGA2, SEMA4C, ITGB1BP1, SNAI2, TGFBR1, RPS15, LIN28A, KIF13A, TADA3, TRAM1, VPS54, IL10, INSC, PRKAA1, IL36G, INS, KIRREL2, NTRK2, SH2D3A, UBE2T, MAPRE3, OSBP, NUP210, TBX21, POR, GIP, PLAUR, SMC2, SIK2, PDGFB, RRM2, LAMA2, RPS6, SLC38A2, PXN, VAMP3, PKMYT1, THOC7, KLK8, ZFYVE19, RAB5A, TMOD4, PLXNA4, TOPBP1, TYMS, KCNA1, TPD52L1, OR1D4, PTF1A, STEAP2, PRKCH, PKD2L2, SPP1, LRPAP1, MYDGF, TUBB8, SIN3A, TGIF2LX, SYTL4, PLG, XCL1, PDE7A, REL, SMAD1, UNC13D, MYO3B, SAMHD1, GTPBP4, HTATIP2, RIC1, TRIM5, SUPV3L1, TNF, MARCHF5, PTPRT, MYOZ1, KCNJ8, MCFD2, PLSCR1, PLCG2, IL36A, SMAD2, SFRP1, PBX1, MINK1, NDUFA13, PMP22, RPL10A, PLD1, TUBA1A, SYVN1, LPIN2

Column: peerj-13-20467-s006.xlsx-c5_go_v2023_2_Hs_symbols-Unnamed_767
Genes (200): SH3PXD2B, PLD2, KIF1C, NDUFAF2, PBX2, THRAP3, IL36B, STAT5B, NABP1, PDE7B, SLC12A7, SPATA18, NFIB, TGIF2LY, TUBB8B, ZIC3, RAB5B, ZMAT1, NTRK2, KANSL1L, MYO5A, SDC4, MBOAT4, VTN, RAB14, SRC, RPL10L, LPIN3, IER2, LATS1, SLC12A3, SWSAP1, MBP, PKN2, PDE6A, RIDA, PLEKHG7, SIRT1, PABPC1L2B, KRT80, SERINC1, VLDLR, INHBA, PPARGC1A, SLC9B1, SEMA7A, IL6ST, OSBPL8, TRPC1, NFKB1, SOX8, KCNA10, OR1D5, STEAP3, NFE2L3, MCL1, SLC4A2, SMC3, OSTM1, LMOD2, LMAN1, RNASET2, RRM2B, PRKCQ, IL6, NUP133, SMYD3, ITGB3, MTOR, MST1R, TUT7, SRGN, TAF7, NFATC4, TOM1, MET, LPIN2, PRKAG1, SYTL5, USP8, PLK2, VAMP4, IRS2, UBE2U, POSTN, SH2D3C, SGSM3, UTRN, MAPT, MYH9, MRPS18C, PLXNB1, TPR, SNCA, USP47, SS18L1, PAX8, PLCH2, TPX2, WASHC5, SIRT3, NOTCH1, SLA, SLMAP, GTPBP6, MITF, SLC43A2, TMSB10, LRRC14, RPS19, TBK1, IL13, SFRP2, OAS2, MARK4, RELA, TENM2, LCK, MARK2, NRXN1, VNN1, TADA1, PDE4DIP, TOPORS, RRAGA, KIRREL3, PMS2, SMPDL3B, STAM, OSM, NUP210L, PKDREJ, PIK3R3, SAP30L, SMAD1, SARS2, MMP9, PLCB1, XCL2, TMEM64, ROCK1, TPM4, TPRX1, PNLDC1, SIK3, ITGA5, RBM10, TULP1, STAT4, KCNK2, JAG2, MALT1, SMAD3, SEMA4D, KNDC1, TRIM56, PIK3CA, RTN1, HTR2A, PDGFC, ZFYVE26, SLC15A4, TGFBR2, NACA, POLR3K, INSM1, MMD2, LAMA5, NOCT, MT-ND5, POU2F1, SLC6A3, KCNT2, SLC39A5, PTGS2, SLC15A2, RMDN3, INSIG1, IL22, SERPINB9, OAZ2, SMAD2, PIF1, IL10RA, MARVELD3, MOB4, SHB, RFLNB, SLC39A6, MYOZ2, UBA52, PTPRU, GIT1, SPATA46, HOXD10, TNFRSF1A, SF1, RPS6, TRAM1L1, PORCN

Column: peerj-13-20467-s006.xlsx-c5_go_v2023_2_Hs_symbols-Unnamed_768
Genes (201): SPMIP7, TMEM98, RFNG, PKP4, SPOP, OAZ3, IFITM1, STAT5A, PTH1R, RTN4, MME, ITPKB, SOX9, SIRT4, TRABD2A, MND1, PPM1L, UBE2V1, GTPBP8, PLXNB2, TXNL4A, PDE8A, TRAM2, MFGE8, OSM, SLC7A6OS, RBM24, WDR41, SH3BP5, NOP53, VSIG4, LPL, PLSCR1, SERINC5, MYLIP, OTOP1, SNCA, RPS23, PIP4K2A, LAMB1, POU3F3, PDGFRB, MARCKS, WDR33, KDR, HTR2B, TOM1L1, ZMIZ1, IRS4, SRI, PDGFD, TAT, MPDZ, SEMA4F, NTRK3, SMAD4, TMSB15A, SC5D, PRKCZ, VAV1, INSM2, TBKBP1, RTEL1, SLC15A3, NUP214, THRB, SLN, MT-ND6, INSR, PPAT, NEK7, PLD1, TGFBR3, VAMP7, NRXN2, INHBB, NABP2, ROCK2, KRAS, LMNA, THAP1, PBX3, PIH1D1, MRPS2, PABPC3, RPS6KA3, PKLR, PLN, SHCBP1L, HOXD11, NFE2L2, PNP, MSTN, SLC12A4, UBB, IL18BP, MBOAT7, SHC1, SERPINE1, KIT, SMAD5, USP7, NUS1, TADA2A, TUBD1, NACA2, MIXL1, STAT1, SMAD3, GK, PDE6B, TNFRSF1B, NFX1, STING1, SEPTIN7, LATS2, RAB5C, MCM3AP, RILP, OAS3, RTN3, ROCK1, MYPN, OR1E1, NPC1L1, LRRK2, MASP1, SLC9B2, SLA2, TTN, SMC4, OSR1, RELL1, LMOD3, PRKAG2, POTEE, MAZ, TAF7L, SLC12A8, TRIM27, SKIL, SLTM, MEF2C, RPL11, IL4, MARS2, KCNA2, POM121, SNW1, MAML1, NFKB1, TRPC3, SLC46A1, TAP1, SLC22A13, MYO7A, IL7, PIK3R1, KANSL2, IL10RB, SH3D19, SOCS1, STX11, PLEK, LPIN3, PLD6, TARDBP, JAK2, SLC3A2, STAM2, OR2Y1, PDLIM1, SH3GLB1, SFN, UTRN, TRIM6, RAB7A, SREBF2, RND2, KRT81, KIF20A, NOTCH2, SECISBP2, XDH, ITGAM, VDAC1, ZMPSTE24, TP53, SDCCAG8, POFUT1, ZMAT2, SLC6A4, LCP2, TGFB2, KCNK3, TRIM24, MUL1, IL36G, VPS13B, TWIST1, PVR

Column: peerj-13-20467-s006.xlsx-c5_go_v2023_2_Hs_symbols-Unnamed_769
Genes (197): PPP2CA, KIFAP3, KITLG, MUSK, SRI, UBC, IL18RAP, XIAP, VPS54, TWIST1, POTEF, ITPR1, NGFR, RAB6A, NOS2, SLC39A10, SPOPL, TAF8, SLC8B1, WNK1, PDE8B, SGK1, MASP2, PLXNB1, MBTPS1, SMAD7, IFNG, NAB2, SERPINB3, HTRA1, TRPC4, KCNMB1, PINK1, OR2Z1, SEC24B, MAVS, SFRP1, AFG2A, PITX1, UBA5, SMARCA4, LRP5, RBM46, LAX1, MAMSTR, HOXD12, RHO, LRAT, TRIM62, SECISBP2L, SLC11A1, IL12A, PCBP1, MBTD1, RTN4, SLC12A5, CNOT12, ILDR1, RPL10, SRP14, SLC46A2, TAP2, NFIA, PLXNB3, POU4F1, GUCY1A1, RELL2, PLAGL1, MNS1, SMC5, TBC1D4, SCAPER, PDGFRL, STX17, TRARG1, KREMEN1, KRT82, RYR1, NACC2, SHISA6, STMP1, GK2, POU2AF1, SH3YL1, PLEK, INSR, RPS6KA6, KCNA3, PRKD1, IL36RN, PLD2, SLC15A4, SMDT1, IL6, SPA17, MTA3, UTS2, MKX, TIMM50, TMSB15B, TRABD2B, MMP14, LPO, OR1E2, PLXNA3, PKN1, ODC1, NTS, STAT3, THAP11, NPTN, SET, SMO, PDGFRA, VAMP8, LDB1, SP100, NAA15, KANSL3, PDE6C, PTPA, PDLIM2, VSIR, LMNB1, SH3BP5L, TPGS1, IP6K1, MFSD2A, SLC12A9, POFUT2, TBP, TGFB3, NOTCH4, ITGAX, TP53INP1, VAV3, STAT5B, ZNF148, SEMA4G, ZMAT3, INPP5E, VRK1, SLU7, OTOP2, ODAD4, TEC, LTBP1, SHROOM1, IL9, OSR2, PPP1R15A, RPL12, MRPS21, ISG15, SLC9C1, ROCK2, TADA2B, NET1, SOCS2, VCPKMT, WDR48, NIBAN2, RABGEF1, PIP4K2B, PLPP1, MYO9A, RNF139, SH3KBP1, OASL, MPP2, PRKAR1A, KHK, TUBA1A, LAMB2, RTF2, TXNL4B, TNF, MEFV, NUP35, NRXN3, TRIOBP, SLC46A1, SIRT6, ZNF207, P2RX7, NFKBIL1, TUBE1, MARK1, RPS27, MCOLN1, UBE2V2, PYCARD, SLC8A3, RNF112, JCAD, PABPC4, THBS1

Column: peerj-13-20467-s006.xlsx-c5_go_v2023_2_Hs_symbols-Unnamed_770
Genes (204): TBPL1, NAE1, POM121C, TNFAIP6, SH3D19, OTOP3, TRAF2, RBM47, SOCS3, NFIB, SMO, SETX, PLPP2, LCA5, RPS27L, PIP4K2C, SIRT1, SETMAR, PDE6D, ZNF335, PLXNC1, LMNB2, MCAT, SPACA1, RAC1, ITSN1, SELENOT, GUCY1A2, INSM1, MEN1, IQCB1, VEGFA, PLAC8, SNAP25, MARK4, MAST3, POU4F2, ZNF324, MCOLN2, SPSB1, WASF1, WDR77, SHANK1, SPATA6, UBP1, SSH2, L1CAM, PRKD2, KLC1, SLC39A6, SHOC1, P2RY1, HOXD13, MCL1, POLG2, TMSB15C, TH, SLC16A1, VCAM1, PDE9A, SHANK3, SMPDL3B, LONP1, LRP6, PDGFRB, SLX9, TBCC, POGLUT1, SLIRP, NUS1, VTCN1, STOML2, OR3A1, MPST, MYOC, STIL, LDLR, ILK, SLC9A4, SMARCA2, SEMA5A, UBE2W, TRIP10, KDM1A, SFRP2, KRT83, TCF12, THBS2, MTOR, OGA, TUBA1B, SLC12A2, IL37, PPIA, NRCAM, SLC9B2, RNF34, MTX1, PLCB1, PABPC4L, NANOG, MRPS22, SLC47A1, KCNA4, MAN2A1, RP1, NAT10, NGFR, STX19, VAPA, RPL10A, UBIAD1, RAB7A, STAT5B, NUP37, SPI1, VRK2, LRBA, MMRN2, PRG3, KIFC3, TPGS2, PLEK, PITX2, OPRK1, RYR2, GK5, ZMAT4, SSTR4, SLC12A6, VAMP2, SLC11A2, NIF3L1, SOD2, PITRM1, OPA1, TRPC5, POTEI, PCBP2, TAF9, TNP1, SLC46A2, JMJD8, SLK, SEMA3E, SCD, STAT6, THAP5, PDLIM3, TRIM23, SLC13A1, YWHAE, U2AF1, PTPRO, KARS1, INTS13, RELN, KIAA0232, MCFD2, LTF, RTN4R, ROCK1, IFT81, ITGB1, IL1A, PLXNA4, WNT11, PLEKHG2, RHOA, MORC1, MVP, SIRT7, HTRA2, ISL1, TUBG1, PGR, RPL13, OVOL2, NIBAN2, LRCOL1, SMOC2, NACAD, NEURL1, NOTO, RPS7, RUVBL1, PRKAR1B, SHROOM2, NOTCH1, LCK, TRIM65, RAB10, TECPR1, UBAP2L, TP53INP2, INHA, TINF2, MLX, NTRK1, MGRN1, IL12B, PREB, TADA3, ILDR2

Column: peerj-13-20467-s006.xlsx-c5_go_v2023_2_Hs_symbols-Unnamed_771
Genes (203): KAT14, LSM1, TUBG2, MORN2, THAP7, TRPC6, YWHAZ, RING1, NIBAN2, MPZ, P2RX7, NVL, SMAD5, MCCC1, IREB2, ILK, MYOT, RAC2, KLF4, SLC5A1, MRPS23, ING1, MCTP1, U2AF1L4, THY1, LAMA1, SIRT2, WEE2, PROS1, MUSK, RPL13A, PTPRT, SLC12A7, PRKDC, HOXD3, OGG1, SLC15A3, IVNS1ABP, POM121L2, LEF1, MORF4L2, LPCAT3, POTEJ, THBS4, NOTUM, TEX2, MYADM, POU5F1, LCA5L, MIA2, PLAT, STAU2, NEUROD1, TCEA1, SLC1A1, PLAA, ZNF365, ZMAT5, TAL1, SFN, MDK, INHBA, LMNTD1, NIPBL, NPHP1, POLB, TMSB4X, GLB1, TCP1, STOX1, PDE6G, VDAC1, SPSB2, NANOGP8, LYAR, IFT54, RPL10L, SOCS4, GUCY1B1, MTX2, KCNA5, VAPB, TUBA1C, RAB7B, SLC4A3, SLC13A2, SMARCA4, TONSL, NUP42, TKT, WAS, KIF11, SEMA4A, KDM2A, TAF1, TCF21, SH3GL2, SIX1, JRK, NRP1, INTS3, POT1, TPCN1, PLXND1, RPS8, WARS1, STX1A, ROGDI, LRIG2, P2RY12, VPS25, OR3A2, TRPV4, SLC17A1, ITGB2, SNAP23, MERTK, UCP1, OR10J5, TNFRSF11B, NFIC, PRKAR2A, RTN4RL1, MLXIP, SFRP1, PLIN5, IL12RB1, LRP1, TRIM28, OXSR1, RUVBL2, STK11, SFRP4, UBE2Z, MAST4, SULF1, LCP2, SST, SMAD1, POLR3B, UBASH3B, SLC9B2, RPS28, MCU, IL4, OPTN, SLC46A2, NAGPA, PDGFB, ROCK1, PLCG2, SMG1, SPIRE1, SMPD1, PRKAA1, SPATA6L, RYR3, PLEKHH2, IGF1, SEMA5B, SHROOM3, STAC, KLF5, RAF1, SMPD3, WRN, NINJ1, RBM8A, MAP1B, IST1, ZNF655, SHANK3, KRT84, TRPM2, SLK, PDPK1, PLPP3, UHRF1, HTRA4, SHH, PPP2R3C, PDLIM4, SIAH1, NTRK2, RPH3AL, PABPC5, SOX10, WASF2, SNCA, PPARG, NBN, SCO1, PCGF5, VCL, TRAF4, IL1B, SEPSECS, PITX3, MAST2, OR1F1, SPACDR, NAXE, RET

Column: peerj-13-20467-s006.xlsx-c5_go_v2023_2_Hs_symbols-Unnamed_772
Genes (200): SFRP5, NRP2, SMARCB1, SPSB3, OSR1, PLCB1, OTOP1, MATCAP1, MASTL, SIRT3, PPME1, PRLR, TOP2A, RALA, VAV3, TNFRSF1A, SMC1A, MDFIC, PLP1, TUBA3C, TRAF6, SHQ1, MCCC2, IL38, RPS3, STK3, PLK1, LMNTD2, TDRD12, PDLIM5, VEGFA, PLPP4, ZMIZ1, TEK, TENT2, PDHA1, NEUROD2, TLE2, KLHL20, S100A14, TMSB4Y, SEMA6A, ROCK2, MRPS24, SPON2, SFRP1, STK11, RYK, RPS9, HTT, SNRK, ITCH, INA, RAG1, SMYD3, PKNOX1, UBE3A, PRKAR2B, IL13, MTX3, PRLHR, INHBB, MDM2, ING2, KAT2A, THBS1, SLC5A2, LUM, SLC4A4, SOCS5, INTS7, SLC22A5, MKNK1, NIPBL, OR3A3, USF1, PCK1, SPATA9, NUP43, LAMA2, STOX2, NTRK3, TAF10, PYCARD, RIPPLY2, THSD7A, ZNF830, PDPN, VTN, TRAF5, ZC3H12A, MAP2, MLXIPL, MYPN, KRT85, ODAM, SHOX2, LRP10, LRP1, TIAM1, NKAP, LEO1, SMAD2, GLDC, NCF1, THRA, PSEN1, MUSTN1, RPL11, SHROOM4, ZNF430, POP1, SIRT1, NKX2-1, IGF1R, SOX30, MEST, PMAIP1, SPAG11B, WFDC2, SGSM1, STAC2, SCO2, PLAU, IRGM, MET, TRPM4, RFPL1, TRPC7, RAB8A, WDFY4, JAK2, SLC15A4, LPXN, U2AF2, RPH3A, SLC12A8, SNX18, P2RX1, GUCY2C, KCNA6, ITGB3, KIF12, SMAD7, SH3KBP1, MRPL55, PKD2, SNTA1, STBD1, PRKAA2, TRIM37, MIA3, SIX4, MYBBP1A, PABPN1, SERBP1, XCL1, NPHP3, PDE6H, WASL, JUP, RBX1, SULF2, PPP3CA, NBEAL2, OGT, SLC17A2, NFIL3, POLE, SEMA4C, LGI1, KDM4D, HOXD4, MOS, VGF, POU6F1, IL4R, UCP2, STX1B, SMAD3, SNCA, MPL, LDB1, NPLOC4, TUBGCP2, P2RY6, TASOR, POLR3C, NANOS2, TSLP, NAIF1, PABPC1, WAS, IRF4, LYN, KLHL25, TPCN2, S100A11, SLC13A3, UBB

Column: peerj-13-20467-s006.xlsx-c5_go_v2023_2_Hs_symbols-Unnamed_773
Genes (201): MT3, MCCD1, INHBC, LZIC, MAP2K1, PADI2, PDX1, IL6, RC3H1, OTC, RPL11, LEP, PLPP5, JCAD, GUCY2D, NKX3-1, ZSWIM6, INHBA, SPSB4, ISL1, SMAP1, VCPIP1, NKRF, NUCLEOLIN, POLG2, P2RX2, SNAI2, QTRT1, NAT10, SPAG16, HYAL2, TIAM2, RAG2, KANK1, KAT2B, VPS18, USF2, TREM2, PDLIM7, PLPP1, STAC3, TAF11, SIRT2, TMEM179B, KLRC4-KLRK1, S100A1, LMOD1, LRRC61, ZDHHC17, SPATC1L, PAK1, WDR1, SPHK2, LGMN, INHA, POLR3D, PARP4, WDCP, SEC23A, SNX4, NCK1, TUBA3D, NPHS1, NPM1, PRNP, PML, TAL1, SLC6A1, XCL2, PRKCD, MOV10L1, NUP50, STX2, RPL14, SMAD3, LDB2, ITGA1, STK25, RALB, RPL12, OMA1, KRT86, SLC25A5, UCP3, S100A8, LAMB1, TNFAIP1, SLC17A8, TRAPPC14, IL2, TOP2B, SMAD4, TRMT10B, SOSTDC1, IPO5, PLK2, MIB1, RTCB, THY1, SIRT4, TUBGCP3, STK4, MRTFB, NFILZ, S100A11, MDM2, SLC13A4, SIGMAR1, LRP4, TMT1B, PROKR1, OPRD1, TASOR2, SRC, PSEN2, SHROOM3, IRS1, SLC12A2, SNX33, VIT, TPP1, SMO, PRKAB1, PPP3CB, THRB, STING1, MYCBP2, TRPM2, SMC3, TRPM7, RFPL2, SOCS6, SHANK1, SGSM2, GLO1, TDRD9, SFTPD, POP5, NFATC2, MDM4, MNT, MGAT5, MVD, SLC12A9, LRP2, LYAR, IGFBP3, SFRP2, SYK, WNT1, PLEC, SEMA5A, WAPL, MVB12A, PPP1R10, MKNK2, PLCB3, PKNOX2, NRXN1, KDM6B, TFAP4, ZMIZ2, RNF207, ITGB8, TSPAN32, SOX9, NKX2-5, SLC17A3, IL15, SAMHD1, POU3F2, RREB1, KLK11, NTSR1, PDHA2, UBL5, PKLR, TNFRSF1B, ZPR1, UCP1, SEMA6B, MATCAP1, RPS5, PECAM1, MYRIP, MRPS25, UBE3B, HOXD8, SERP1, SLC5A3, WIPF3, PPARA, KIF13A, SMAD7, OR4A15, RAB8B, KCNA7, PDYN, MATCAP2, NAPA, OTUD4
